Paper: PMC12603795
Gene lists read by software from the paper's tables and supplementary files (Rummagene). Names were converted to human gene symbols, whatever the organism studied; row order is not kept.

Column: JEX2-4-e70098-s002.docx-2-official_gene_symbol
Genes (340): ABCA3 ABO ACE ACKR3 ACSS2 ADAM28 ADGRE1 AGGF1 AICDA AIM2 ALDH1A1 ALOX12 ALOX5 ALOX5AP ANGPT1 ANPEP ANTXR1 AP1S3 AQP9 ARG1 ATP2A3 AZU1 B2M BACH2 BANK1 BCL6 BGLAP BHLHA15 BLK BSG C2 CCL11 CCL20 CCL22 CCL5 CCR2 CCR3 CCR4 CCR6 CCR7 CD109 CD14 CD160 CD163 CD19 CD1A CD1C CD2 CD207 CD209 CD22 CD226 CD24 CD244 CD247 CD248 CD274 CD34 CD4 CD40 CD40LG CD46 CD47 CD48 CD5 CD52 CD68 CD69 CD7 CD72 CD80 CD81 CD84 CD86 CD8A CD93 CD99 CDC20 CDH1 CDH5 CDK1 CDKN2A CEACAM8 CHIT1 CLEC1B CLEC4E CLEC4G CLEC4M CLEC9A CMA1 CMKLR1 CNGB1 COLEC11 COLEC12 CPA1 CPA3 CRH CRP CRTAM CSF2 CTLA4 CTSB CTSW CXCL10 CXCR1 CXCR2 CXCR3 CXCR4 CXCR5 CXCR6 CYP11A1 CYP27A1 DCBLD2 DEFA1 DEFA3 DHRS9 EAF2 ECSCR EGFR ENPP3 ENTPD1 ERAP1 ERAP2 ERBB2 ERN1 F3 F5 FABP5 FABP6 FCGR1A FCGR2A FCHSD2 FCRL2 FLT1 FLT3 FLT4 FOXO3 FOXP3 FRK GATA1 GBP1 GBP5 GHSR GIMAP7 GNG7 GNLY GP1BA GP5 GP9 GPR18 GPR183 GRAP2 GRM6 GRM8 GZMA HDC HGF HLA-B HLA-DMB HLA-DOB HLA-DPA1 HLA-DQA1 HLA-DRA ICAM1 ICAM2 ICAM4 ICOS IDH1 IFI44 IFI44L IFNG IL10 IL13 IL17A IL1A IL1R1 IL3RA IL6 IL7R IRF8 ISG15 ITGA2 ITGA2B ITGA5 ITGA6 ITGAL ITGAM ITGAV ITGB1 ITGB2 ITGB3 JUNB KCNE3 KDR KIT KLF4 KLRB1 KLRC1 KLRF1 KLRG1 LAMA5 LAMP2 LAMP3 LCK LEF1 LILRA4 LIN28B LRRC66 LRRN3 LTB LYZ MANEA MAOB MAP3K7CL MARCO MCAM MEIS2 MEP1A MITF MKI67 MME MMRN1 MPEG1 MPL MS4A2 MS4A6A MSR1 MT-CO2 NCAM1 NECTIN2 NFATC2 NLRP3 NMBR NOD2 NR1H3 NR4A1 NR4A3 OSM OTUB2 P2RX5 P2RX7 P2RY1 PAX5 PAX7 PCDH15 PDE1C PECAM1 PF4 PLAC8 PLTP PLXDC1 PMAIP1 PNOC PPARG PPBP PROCR PRTN3 PTCRA PTGDR2 PTGS2 RAPGEF2 REN RGS13 RNF43 ROR1 S1PR2 S1PR3 S1PR4 S1PR5 SCO2 SDC1 SELE SELP SELPLG SIGLEC1 SIGLEC6 SLAMF1 SLC12A1 SLC26A3 SLC26A4 SLC6A4 SMPX SPIC SPN SPP1 STAB1 STAP1 STAT6 STYK1 TBX21 TCF4 TCF7 TCF7L1 TCL1A TET2 THBD THSD1 THSD7A TIE1 TLR1 TLR10 TLR3 TLR4 TLR6 TMEM156 TNF TNFRSF10A TNFRSF10B TNFRSF13C TNFRSF17 TNFRSF1A TNFRSF1B TNFRSF4 TNFRSF9 TNFSF11 TNFSF13B TNFSF14 TNFSF8 TPH1 TPSG1 TREM1 TREM2 TREML1 TREML4 TRIM21 TXNIP UCHL1 UGT2B17 VCAM1 VCAN VPREB3 VSIG4 WRN XCL1 XCL2 YAP1 ZBTB16 ZFP36 ZFP36L1 ZNRF3

Column: JEX2-4-e70098-s002.docx-2-alternative_names
Genes (178): ACE AGGF1 AICDA AIM2 ANPEP ANTXR1 ATP2A3 BACH2 BGLAP BSG CCR7 CD160 CD226 CD24 CD244 CD247 CD248 CD274 CD40LG CD46 CD47 CD48 CD5 CD52 CD7 CD80 CD81 CD84 CD8A CD93 CD99 CDC20 CDH1 CDK1 CDKN2A CLEC1B CLEC4M CLEC9A CMKLR1 COLEC11 COLEC12 CPA1 CRH CRTAM CTLA4 CTSB CTSW CXCR4 CXCR5 CXCR6 DCBLD2 DEFA3 DHRS9 ECSCR EGFR ENTPD1 ERAP1 ERAP2 ERBB2 FABP5 FABP6 FCGR1A FLT1 FLT4 FOXO3 GATA1 GBP1 GBP5 GIMAP7 GNLY GP5 GPR183 GZMA HDC HLA-B HLA-DPA1 HLA-DQA1 HLA-DRA ICAM1 ICAM2 ICAM4 ICOS IDH1 IFI44 IFI44L IFNG IL3RA IL6 IL7R IRF8 ISG15 ITGA6 ITGAL ITGAM ITGAV ITGB2 JUNB KCNE3 KDR KLF4 KLRG1 LAMP2 LCK LEF1 LILRA4 LIN28B LRRN3 LTB MARCO MEIS2 MEP1A MKI67 MPEG1 MSR1 MT-CO2 NCAM1 NECTIN2 NMBR NR4A1 P2RX5 PAX5 PDCD1 PDE1C PF4 PLAC8 PLTP PLXDC1 PMAIP1 PROCR PRTN3 PTPRC RNF43 S1PR1 S1PR2 S1PR3 S1PR4 S1PR5 SCO2 SDC1 SELPLG SIGLEC1 SLC12A1 SPN SPP1 STAB1 TCF3 TCF4 TCF7 TCL1A THBD THSD1 THSD7A TIE1 TLR10 TLR3 TLR6 TNF TNFRSF10A TNFRSF10B TNFRSF1A TNFRSF1B TNFSF13 TNFSF13B TNFSF14 TNFSF8 TREM2 TREML4 TRIM21 TXNIP UCHL1 VCAM1 VCAN VPREB3 VSIG4 YAP1 ZFP36 ZFP36L1 ZNRF3

Column: JEX2-4-e70098-s003.xlsx-Sheet1-Gene
Genes (311): A2M ACTN1 ADAM10 AGT AHSG ALDOA AMBP ANGPTL6 ANO6 ANPEP ANXA1 ANXA2 ANXA5 ANXA6 APCS APOA1 APOA2 APOA5 APOB APOC1 APOC2 APOC3 APOC4 APOD APOE APOH APOL1 APOM AQP1 ARF3 ARHGDIA ARHGDIB ARPC1B ARPC2 ARPC4 ATP1A1 ATP2B1 ATP5F1A BCAM BCHE BSG C16orf54 C1QA C1QB C1QC C1R C1S C3 C4A C4BPA C4BPB C4B_2 C9 CA1 CA4 CALR CAMP CAP1 CAPZA1 CAPZB CAT CAVIN2 CD14 CD151 CD34 CD36 CD37 CD44 CD47 CD59 CD5L CD81 CD82 CD8A CD9 CDC42 CETP CFH CFHR4 CFL1 CFP CLDN5 CLIC1 CLTC CLU COL1A1 COL6A1 COL6A2 COL6A3 COLEC10 COLEC11 COMP CORO1A CPN1 CPN2 CPS1 CYBB DCD DSC1 DSG1 EEF1A1 EEF2 EHD1 EIF4A1 EIF5A ENO1 EPB41 EPB41L2 EPB42 EZR F13A1 F13B F2 F8 FBLN1 FCER1G FCGBP FCGR3A FCN2 FCN3 FERMT3 FGA FGB FGG FLNA FN1 FOLR2 GAPDH GDI2 GNAI2 GNAI3 GNAQ GNAS GNB1 GNB2 GP1BA GP1BB GPI GPRC5B GSN H2AZ1 H2BC12 H3C12 H4C16 HBA2 HBB HBD HEG1 HLA-A HLA-B HLA-C HLA-DRA HLA-DRB1 HLA-DRB5 HNRNPA1L3 HNRNPA2B1 HNRNPC HNRNPU HP HPR HRG HSP90AA1 HSP90AB1 HSP90B1 HSPA1A HSPA5 HSPA8 HSPA9 HSPD1 ICAM1 ICAM2 IGLL5 ILK ITGA1 ITGA2B ITGA6 ITGAL ITGB1 ITGB2 ITGB3 ITIH1 ITIH2 ITIH4 JCHAIN KLKB1 KNG1 KPRP LAMC1 LBP LCP1 LDHA LDHB LGALS3BP LIMS1 LPA LST1 LTF LYN LYZ MARCKS MASP1 MASP2 MBL2 MFGE8 MSN MUC2 MUC5B MYCT1 MYH9 MYO1G NHERF2 NME1 NME2 NME3 NUCLEOLIN OIT3 PARVB PCYOX1 PDCD6IP PECAM1 PF4 PFN1 PGK1 PIGR PKM PLA2G7 PLEK PLG PODXL PON1 PPBP PPIA PRDX1 PRDX2 PRG4 PRKAR1A PROS1 PTPRB PTPRC PTPRJ RAB10 RAB1A RAB5C RAB7A RAB8A RAC1 RAC2 RALB RAP1A RAP1B RDX RELN RHOA RP2 RPLP0 RPS25 RPS3 S100A7 S100A8 S100A9 SAA4 SDCBP SELL SELPLG SERPINA1 SERPINA3 SERPINB1 SERPIND1 SERPING1 SLC25A3 SLC25A5 SLC2A1 SLC2A3 SLC44A1 SLC44A2 SLC4A1 SNAP23 SRC SSC5D STOM STX11 SVEP1 TF TFRC TGFBI THBS1 THBS4 TKT TLN1 TMEM212 TNC TPM3 TPM4 TSPAN14 TUBA1C TUBB TUBB1 UBB VCAN VCL VIM VTN VWF WDR1 XRCC5 XRCC6 YWHAB YWHAE YWHAG YWHAH YWHAZ

Column: JEX2-4-e70098-s001.xlsx-Sheet1-Protein
Genes (527): A1BG A2M ABI3BP ACAN ACAT2 ACE ACTB ACTG1 ACTN1 ACTN4 ACTR1A ACTR3 ADAM10 ADAMTS13 ADARB1 ADGRF5 ADGRG6 ADIPOQ AFM AGT AHCY AHNAK AHSG ALAD ALDOA AMBP ANGPTL6 ANK1 ANPEP ANXA1 ANXA2 ANXA3 ANXA5 ANXA6 AP2A1 APCS APEH APOA1 APOA2 APOA4 APOA5 APOB APOC1 APOC2 APOC3 APOC4 APOD APOE APOF APOH APOL1 APOM ARF4 ARG1 ARHGDIB ARPC1B ARPC2 ARPC4 ATP1A1 ATP5F1A ATP5F1B ATRN AZGP1 BASP1 BCAM BCHE BLMH BSG BST1 BTD C1QA C1QB C1QC C1QTNF3 C1R C1RL C1S C1orf56 C2 C3 C4A C4BPA C4BPB C4B_2 C5 C6 C7 C8A C8B C8G C9 CA1 CA2 CA4 CALR CAMP CAP1 CAPN1 CAPZB CASP14 CAT CAVIN2 CCDC141 CCT2 CCT3 CCT4 CD109 CD14 CD151 CD163 CD36 CD37 CD3E CD44 CD47 CD59 CD5L CD81 CD9 CDC42 CDH13 CDH5 CDSN CES1 CETP CFB CFD CFH CFHR1 CFHR2 CFHR4 CFHR5 CFI CFL1 CFP CHL1 CLDN5 CLEC3B CLIC1 CLTC CLU CNDP1 CNP COL12A1 COL18A1 COL1A1 COL4A1 COL6A1 COL6A2 COL6A3 COLEC10 COLEC11 COMP CORO1A CP CPA4 CPB2 CPN1 CPN2 CRISP3 CRP CRTAC1 CSF1R CTSD CYBB CYFIP1 DBH DPP4 DSC1 DSC3 DSG1 DSP ECM1 EEF2 EFEMP1 EHD1 EIF6 ENO1 EPB41 EPB42 EZR F10 F11 F11R F12 F13A1 F13B F2 F5 F8 F9 FABP5 FAM151A FBLN1 FBN1 FCER1G FCGBP FCGR3A FCN1 FCN2 FCN3 FERMT3 FETUB FGA FGB FGG FGL1 FKBP1A FLNA FLOT1 FLOT2 FN1 FSCN1 G6PD GANAB GAPDH GC GDI2 GGCT GGH GLIPR2 GNA13 GNAI2 GNAQ GNAS GNB2 GP1BA GP1BB GPI GPLD1 GPX3 GSN GSTP1 H4C16 HABP2 HAL HBA2 HBB HBD HCK HEG1 HEXB HGFAC HLA-A HLA-B HLA-C HLA-DPA1 HLA-DRA HLA-DRB1 HMCN1 HNRNPK HP HPR HPX HRG HSP90AA1 HSP90AB1 HSP90B1 HSPA5 HSPA8 HSPA9 HSPD1 HSPE1 HSPG2 ICAM3 IDE IDH1 IDH2 IGF2 IGFALS IGFBP3 IGLL1 IGLL5 ILK IQGAP1 ITGA2 ITGA2B ITGA6 ITGAL ITGB1 ITGB2 ITGB3 ITIH1 ITIH2 ITIH3 ITIH4 JCHAIN JUP KLKB1 KNG1 KPNB1 KPRP KRT78 LAMA2 LAMB1 LAMB2 LAMC1 LAMP2 LBP LCAT LCK LCP1 LDHA LDLR LGALS3BP LGALS7B LGALSL LILRA3 LIMS1 LORICRIN LPA LRG1 LRP1 LTBP1 LTF LUM LYN LYZ MARCKS MARCO MASP1 MASP2 MBL2 MDH1 MDH2 ME1 MEGF8 MFGE8 MMRN1 MPO MSN MST1 MTTP MUC2 MUC5B MYH9 MYL6 MYO1G NAGLU NAPA NCAM1 NCCRP1 NHERF1 NID1 NME2 NPEPPS NPM1 NUCB1 NUCLEOLIN OIT3 OLFM1 OLFM4 ORM1 ORM2 P4HB PARVB PCSK9 PCYOX1 PDCD6IP PDIA3 PEBP1 PECAM1 PEPD PF4 PFKL PFN1 PGAM1 PGK1 PGLYRP2 PGM2 PI16 PIGR PIP PKHD1L1 PKM PKP1 PLA2G7 PLBD1 PLEC PLEK PLG PLTP PLXDC2 PNP PODXL PON1 PON3 POSTN PPBP PPIA PRDX1 PRDX2 PRDX4 PRDX6 PRG2 PRG4 PROC PROS1 PROZ PSMA1 PSMA2 PSMA3 PSMA4 PSMA6 PSMA7 PSMB1 PSMB2 PSMB4 PSMB5 PTMA PTPN1 PTPN6 PTPRB PTPRC PTPRJ PYGL PZP QSOX1 RAB10 RAB11B RAB7A RAB8A RAB8B RAC1 RAC2 RALB RAN RAP1A RAP2B RBP4 RDX RELN RFTN1 RHOA RHOC RHOG RO60 RPN1 RPS7 RRAS RSU1 S100A11 S100A4 S100A8 S100A9 SAA4 SBSN SDCBP SELENOP SELL SERPINA1 SERPINA10 SERPINA3 SERPINA4 SERPINA5 SERPINA6 SERPINA7 SERPINB1 SERPINB12 SERPINB3 SERPINC1 SERPIND1 SERPINF1 SERPINF2 SERPING1 SHBG SLC1A5 SLC29A1 SLC2A1 SLC3A2 SLC44A1 SLC44A2 SLC4A1 SNED1 SPARCL1 SPP2 SPTA1 SPTB SRC SSC5D STMN1 STOM STXBP2 SVEP1 TAGLN2 TALDO1 TF TFPI TFRC TGFBI TGM1 TGM2 TGM3 THBS1 THBS4 TKT TLN1 TMC8 TMPRSS6 TMSB4X TNC TNXB TPI1 TPM3 TPM4 TRIM21 TTR TUBA4A TUBB TUBB1 TXN UNC5B VASN VCAM1 VCAN VCL VCP VIM VPS35 VTN VWF WDR1 YWHAB YWHAE YWHAG YWHAQ YWHAZ
